Source: Rummagene, which extracts columns of genes from supplementary tables. Genes are given as human symbols even where the study used another organism, and not in the table's order.

Genes (5): C2, C3, C4A, C5, C6
Column: pmb_69_11_115030.nxml-Table_4-Motion_scenario

Paper: PMC11133878
